Paper: PMC10790783
Gene lists read by software from the paper's tables and supplementary files (Rummagene). Names were converted to human gene symbols, whatever the organism studied; row order is not kept.

Column: mbio.03031-23.nxml--Gene
Genes (8): ACLY, FASN, HMGCR, HMGCS1, LAMC1, MVD, MVK, SCD
